Paper: PMC3161250
Source: Rummagene, which extracts columns of genes from supplementary tables. Genes are given as human symbols even where the study used another organism, and not in the table's order.

Column: v1.xml-Table_1-Gene_name
Genes (10): BRAF CPT1A DCC FCRL1 LRRN3 NOS1 PLCH1 SLC17A5 TRRAP ZNF831

Column: v1.xml-Table_2-Unnamed_0
Genes (16): AKR1B10 BRAF CCDC63 CFAP54 GRIN2A KHDRBS2 PCDHB8 PLCB4 PTPRO SLC17A5 SLC6A11 SYT4 TAS2R60 TMEM132B UGT2B10 ZNF831
